Source: Rummagene, which extracts columns of genes from supplementary tables. Genes are given as human symbols even where the study used another organism, and not in the table's order.

Genes (1878): A1CF A2ML1 AAAS AACS AAK1 AASS AATF ABCA1 ABCB6 ABCB7 ABCC4 ABCD2 ABCD3 ABCE1 ABCF1 ABCF2 ABCF3 ABCG2 ABI1 ABR ACAA1 ACACA ACAD8 ACAD9 ACADM ACADS ACAT1 ACBD3 ACBD5 ACLY ACOT1 ACOT7 ACOT9 ACOX1 ACP7 ACSF2 ACSL1 ACSL3 ACSL4 ACSM3 ACSS2 ACSS3 ACTB ACTN4 ACY1 ACY3 ACYP1 ADA ADAM9 ADAR ADD1 ADGRG1 ADGRL2 ADH5 ADK ADPGK ADRM1 AFP AGFG1 AGK AGL AGPS AGR2 AGRN AGTRAP AHCY AHSA1 AHSG AIDA AIFM1 AIMP1 AIMP2 AIP AJAP1 AKAP8 AKR1C3 AKT1 AKT2 ALCAM ALDH18A1 ALDH2 ALDOA ALDOB ALDOC ALYREF AMACR AMBP AMPD2 ANKH ANO10 ANO6 ANXA1 ANXA11 ANXA13 ANXA2 ANXA3 ANXA4 ANXA5 ANXA7 AOC1 AP1G1 AP1M1 AP2A1 AP2A2 AP2B1 AP2M1 AP2S1 AP3B1 AP3D1 AP3M1 AP3S1 APEH APEX1 API5 APLP2 APMAP APOA1 APOA2 APOB APOBEC3H APOE APOH APOL2 APOO AQR ARCN1 ARF1 ARF4 ARF6 ARIH2 ARL1 ARL2 ARL3 ARL6IP5 ARL8B ARMC1 ARMC6 ARMC9 ARPC2 ARPC3 ARPC4 ARPC5 ARSA ARSB ARSL ASB9 ASCC2 ASCC3 ASGR2 ASNS ASPH ATE1 ATG3 ATG4B ATG5 ATG7 ATG9A ATL1 ATM ATP5ME ATP5MK ATP5PD ATP5PO ATP6AP2 ATP6V0A1 ATP6V1D ATP7B ATRN ATXN10 AXL B3GALT4 BACE2 BAG2 BAG3 BAG5 BAG6 BANF1 BASP1 BAX BAZ1B BCAM BCAP31 BCAS2 BCAT1 BCCIP BDH2 BHMT BICD2 BID BIN1 BLK BLMH BLVRB BMP1 BNIP1 BOLA2 BPNT1 BPNT2 BRD3 BROX BST1 BTAF1 BTF3 BUB3 BUD31 BZW1 BZW2 C12orf57 C1QBP C1R C2CD5 C6orf58 CAB39 CADM1 CALB1 CALD1 CALR CALU CAND1 CAP1 CAP2 CAPG CAPZB CASP3 CASP4 CASP6 CAV1 CAVIN1 CBR1 CBR3 CBS CBX1 CBX3 CBX5 CCAR1 CCAR2 CCDC6 CCM2 CCN1 CCN2 CCN6 CCND1 CCNY CCR1 CCS CCT6A CD109 CD151 CD248 CD276 CD2AP CD33 CD36 CD44 CD47 CD55 CD58 CD59 CD70 CD81 CD82 CD9 CD99 CDC16 CDC37 CDC42 CDC42BPB CDC5L CDC73 CDH11 CDIPT CDK1 CDK5 CDK6 CDK9 CDS2 CDV3 CELF1 CEMIP CEMIP2 CENPU CEP55 CHD1L CHD4 CHERP CHMP3 CHMP5 CHMP6 CHMP7 CHP1 CHTOP CIAO1 CIRBP CISD1 CISD2 CKAP4 CKAP5 CLCC1 CLCN5 CLCN7 CLDN1 CLGN CLIC1 CLIC4 CLINT1 CLIP1 CLIP2 CLMP CLN3 CLPX CLRN3 CLSTN1 CLU CMBL CMC1 CMC2 CMIP CNDP2 CNN1 CNN2 CNN3 CNNM3 CNNM4 CNOT1 CNOT9 CNPY2 COASY COCH COG2 COG3 COG4 COL4A5 COMT COPA COPB1 COPB2 COPE COPG1 COPG2 COPS4 COPS5 COPS6 COPS7A COPS7B COPS8 COPZ1 COPZ2 CORO7 COTL1 COX20 COX5A COX5B COX6C CPNE1 CPNE2 CPNE3 CPNE8 CPSF1 CPSF2 CPSF3 CPSF6 CPSF7 CPT1A CPT1C CPT2 CPVL CRIP2 CRK CRKL CRTAP CRYAB CSAD CSDE1 CSE1L CSK CSN2 CSN3 CSNK2B CSPG4 CSRP1 CSRP2 CSTF1 CSTF2 CSTF3 CTBP1 CTBP2 CTSA CUL1 CUL2 CUL3 CUL4A CUL4B CUTA CUTC CWC27 CYB5A CYCS DAAM1 DAB2 DAD1 DAG1 DBNL DBR1 DCD DCK DCN DCPS DCTD DCTN1 DCTN2 DCTN3 DCTN4 DCUN1D1 DCUN1D3 DCXR DDAH1 DDAH2 DDB1 DDI2 DDOST DDR2 DDX1 DDX17 DDX18 DDX21 DDX23 DDX27 DDX3X DDX42 DDX46 DDX47 DDX5 DDX6 DECR1 DECR2 DEGS1 DEK DENR DERA DERL1 DHCR7 DHFR DHRS4 DHRS7 DHX15 DHX16 DHX29 DHX30 DHX36 DHX38 DHX9 DIP2B DIS3 DKC1 DKK1 DLD DLG1 DMD DNM1L DNM2 DNMT1 DNPEP DNPH1 DOCK5 DOCK7 DOHH DOK1 DPP3 DPP4 DPP7 DPP9 DPYD DRG1 DRG2 DSC1 DSG1 DSG2 DUS2 DUS3L DUT EBNA1BP2 EBP ECE1 ECH1 ECI1 ECI2 ECM2 ECPAS ECSIT EDC3 EDC4 EDF1 EDIL3 EEA1 EEF1A1 EEF1B2 EEF1D EEF1G EEF2 EFEMP1 EFHD2 EFNB1 EFNB2 EFR3A EGFR EGR4 EHD1 EHD2 EHD4 EIF1 EIF2A EIF3A EIF3B EIF3C EIF3D EIF3E EIF3F EIF3G EIF3H EIF3I EIF3J EIF3L EIF3M ELAVL1 ELMO2 ELOB ELOC ELP1 ELP3 EMC1 EMC2 EMC3 EMC7 EMC8 EMD EMP3 ENAH ENPP1 EPCAM EPDR1 EPHA2 EPN1 EPN2 EPPK1 EPS15 EPS8 ERAP1 ERAP2 ERBB2 ERBB3 ERH ERMP1 ERO1A ERP29 ERP44 ESYT1 ETFA ETFB ETHE1 EVA1A EVA1B EVI2B EWSR1 EXOC1 EXOC2 EXOC3 EXOC4 EXOC5 EXOC7 EXOC8 EXT1 EXT2 F11R F13A1 FABP1 FABP4 FABP5 FADS2 FAF2 FAHD1 FAM234A FAM3C FANCI FARP1 FAS FAT1 FBLN1 FBN1 FBXO2 FCHO2 FDPS FEN1 FERMT3 FGFR4 FHL1 FHL2 FHOD1 FIS1 FKBP2 FKBP3 FKBP4 FKBP9 FLII FLNA FLNB FLNC FLOT1 FLOT2 FLRT3 FMNL2 FMNL3 FMOD FN1 FN3K FNTA FOLH1 FOXK1 FRK FRMD6 FRRS1 FSCN1 FTO FUBP1 FUBP3 FUS FXR1 FXR2 G3BP1 G3BP2 G6PD GAA GABPA GAK GALC GALE GALK1 GAMT GANAB GAS6 GATD1 GATD3 GATM GBA3 GBF1 GBP6 GCC1 GCN1 GDF15 GET4 GFPT1 GFPT2 GGA1 GGCT GGH GGPS1 GHDC GIGYF2 GIPC1 GIT1 GLDC GLIPR2 GLMN GLOD4 GLRX3 GLTP GMFB GMPPA GMPPB GNA11 GNA12 GNA13 GNAI2 GNAI3 GNE GNL1 GNL3 GNPAT GNPNAT1 GNS GOLM1 GOLT1B GOPC GOSR2 GPC1 GPC3 GPC4 GPC6 GPD1L GPD2 GPKOW GPNMB GPRC5A GPX1 GPX4 GPX8 GRB2 GREM1 GRHPR GRIK4 GRSF1 GRWD1 GSK3A GSK3B GSTK1 GSTM1 GSTM2 GSTM3 GSTO1 GSTP1 GSX1 GTF2I GUCY2C GYS1 H1-0 H1-10 H2AC25 H2AZ1 HABP2 HACD3 HACL1 HACL2 HADHA HADHB HAGH HAT1 HAUS8 HBB HBS1L HCCS HCFC1 HDAC1 HDAC6 HDDC2 HDDC3 HDGF HDHD2 HDHD3 HDHD5 HEBP1 HEBP2 HEG1 HERC4 HEXA HEXB HGD HGS HIBCH HINT1 HINT2 HINT3 HIP1 HK1 HK2 HLA-DPA1 HM13 HMGA1 HMGB1 HMGB2 HMGB3 HMGCL HMOX1 HMOX2 HNF1A HNF1B HNF4A HNMT HNRNPC HNRNPD HNRNPF HNRNPK HNRNPL HNRNPM HNRNPR HNRNPU HOOK3 HPRT1 HSD17B10 HSDL2 HSPA5 HSPA8 HSPA9 HSPB1 HTRA1 HTT HUS1 HUWE1 HYOU1 IAH1 ICAM1 IDE IDH3A IDH3B IDH3G IDI1 IFIT5 IFT25 IFT27 IGBP1 IGF2R IGSF1 IGSF3 IGSF8 IHH IKBIP IKBKG IL36G ILF2 ILF3 ILK ILKAP IMMT IMPA1 INF2 INSR INTS9 IPO11 IPO4 IPO5 IPO7 IPO8 IPO9 IRF3 IRGQ ISOC1 IST1 ITCH ITGAM ITIH1 ITIH2 ITIH3 ITM2B ITM2C ITPA ITSN2 IVD IWS1 JAG1 JAK1 JAM3 JMJD6 JUN KANK2 KCMF1 KCNN4 KDM1A KHSRP KIF15 KIF23 KIF2A KIF4A KIF5B KIN KLC1 KLC2 KNTC1 KPNB1 KPRP KRI1 KRIT1 KRT37 KRT82 KTN1 KYAT3 KYNU LACTB LAMA4 LAMA5 LAMB1 LAMB2 LAMC1 LAMP1 LAMP2 LARP1 LARP4 LARP7 LASP1 LBR LCMT1 LDHA LDHB LDLR LEMD2 LEO1 LETM1 LIMA1 LIMS1 LIN7C LIPC LMAN1 LMAN2 LMCD1 LMF2 LMNA LMNB1 LOXL2 LOXL4 LPXN LRBA LRIG3 LRP1 LRP10 LRRC1 LRWD1 LSM12 LSM2 LSM7 LSR LTN1 LUC7L LUM LXN LY75 LYAR LYN LYRM7 MAGOHB MAGT1 MALT1 MANF MAP1B MAP1S MAP2 MAP3K20 MAPK3 MARK2 MASP1 MAT2B MATR3 MAVS MBD3 MBNL1 MBOAT7 MCAM MCAT MCCC2 MCM2 MCM3 MCM4 MCM5 MCM6 MCM7 MCMBP MCTS1 MDC1 MDN1 MEAK7 MEMO1 MEP1A MESD MEST MET MFAP4 MFGE8 MGAT1 MGAT2 MGLL MGMT MGRN1 MGST1 MGST3 MIA3 MIF MITD1 MLEC MMAB MMP14 MMP15 MMP2 MMS19 MOB1A MOGS MON2 MOV10 MOXD1 MPC1 MPC2 MPP7 MPRIP MPZL1 MRC2 MRE11 MRI1 MRTO4 MSH2 MSH6 MSI2 MSRA MSTO1 MT-CO2 MT-CYB MTA1 MTA2 MTAP MTCH1 MTCH2 MTDH MTOR MTPN MTUS1 MTX1 MTX2 MUC13 MVP MXRA7 MYADM MYG1 MYH1 MYH7 MYH9 MYL6 MYLK MYO1A MYO1B MYO1D MYO1E MYO5A MYO6 MYOF MZT2B NAA10 NAA15 NAA20 NAA25 NAA50 NACC1 NAGK NAMPT NASP NCAM1 NCBP1 NCDN NCEH1 NCKAP1 NCLN NCS1 NDRG1 NDRG2 NDRG3 NECTIN2 NEDD8 NEK7 NEK9 NELFA NELFB NELFE NEO1 NEURL1 NEXN NFASC NFU1 NGDN NGLY1 NIBAN1 NID1 NID2 NINJ1 NIP7 NIT1 NIT2 NME1 NME2 NMT1 NNMT NOL3 NOL6 NOLC1 NOMO2 NONO NOP16 NOP2 NOP56 NOP58 NOSIP NPC1 NPC2 NPLOC4 NPM1 NPR3 NPTN NQO1 NRBP1 NRDC NRP1 NRP2 NSDHL NSF NSUN2 NT5C NT5C3A NTMT1 NTPCR NUBP1 NUBP2 NUBPL NUCB1 NUDC NUDT21 NUDT4 NUDT5 NUDT9 NUFIP2 NUMA1 NUMB NUP35 NUP43 NUP50 NUP54 NUP62 NUP85 NUP93 NUTF2 NXF1 NXN OARD1 OAT OCLN OGA OGFR OGT OLA1 OPA1 OSBP OSGEP OSTF1 OTUB1 OVCA2 OXSR1 P3H1 P3H2 P3H3 P3H4 P4HA1 P4HA2 P4HB PA2G4 PABPC1 PABPC4 PABPN1 PAF1 PAFAH1B1 PAIP1 PAK2 PALLD PALM2AKAP2 PALMD PANK2 PARK7 PARP1 PARP4 PARVB PATL1 PAWR PBDC1 PBK PBLD PCBP1 PCCA PCCB PCID2 PCM1 PCNA PCSK5 PCSK9 PDCD4 PDCD5 PDCD6 PDCL3 PDE12 PDE1C PDE5A PDIA3 PDIA4 PDIA5 PDIA6 PDP1 PDXK PEA15 PEBP1 PECAM1 PEF1 PEG10 PELP1 PEPD PEX14 PFDN1 PFDN2 PFDN5 PGAM1 PGAM5 PGK1 PGM1 PGM2 PGM3 PGP PGS1 PHAX PHB1 PHB2 PHGDH PHPT1 PIGS PIGT PIGU PIMREG PIN1 PIN4 PIR PKP1 PKP2 PLAUR PLCB1 PLCB3 PLCB4 PLCD1 PLCG1 PLD1 PLD3 PLEC PLEK PLIN2 PLIN3 PLOD1 PLOD2 PLOD3 PLP2 PLPBP PLPP3 PLS3 PLTP PMF1 PML PMM2 PMPCB PMVK PNKP PNMA2 PNPO PNPT1 POF1B POLDIP3 POLR1C POLR2A POLR2B POLR2C POP1 POSTN PPIA PPIB PPIC PPID PPIH PPIL1 PPIL3 PPM1A PPM1B PPM1F PPM1G PPME1 PPP1CB PPP1R12A PPP2R1A PPP4R1 PPP4R2 PPP5C PPP6R1 PPP6R2 PPP6R3 PPT1 PRAF2 PRDX1 PRDX2 PRDX3 PRDX4 PRDX5 PRDX6 PREP PRKDC PRKRA PRMT1 PROCR PROM1 PROS1 PRPF19 PRPF31 PRPS1 PRRC1 PSIP1 PSMD1 PSMD2 PSMD3 PSMD4 PSMD5 PSMD6 PSMD7 PSMD9 PSME1 PSME2 PSME3 PSME4 PSMF1 PSMG1 PSMG2 PSPC1 PTBP1 PTCD3 PTER PTGES2 PTGFRN PTGIS PTGR1 PTGR2 PTH2 PTK7 PTMA PTPA PTPRA PTPRC PTPRE PTPRF PTPRG PTPRJ PTPRK PTTG1 PTX3 PUDP PUF60 PURA PURB PUS7 PVR PXDN PYCR2 PYGL PYM1 QDPR QKI QPCT QPCTL QSOX1 QSOX2 RAB13 RAB14 RAB18 RAB21 RAB23 RAB2A RAB31 RAB32 RAB34 RAB5A RAB5B RAB5C RAB6A RAB7A RAB9A RAC1 RAC2 RAD50 RAI14 RALA RALY RAN RAP1B RAP1GDS1 RAP2B RAPH1 RASA1 RASA3 RBBP7 RBM10 RBM12 RBM14 RBM25 RBM26 RBM27 RBM28 RBM3 RBM39 RBM4 RBM42 RBM7 RBM8A RBMX RBP2 RBPMS RBX1 RCC1 RCC2 RCE1 RCN1 RCN2 RCN3 RCOR1 RDH11 RDH14 RECK REEP5 REEP6 RER1 RFC1 RFC2 RFC3 RFC4 RFTN1 RGS11 RGS17 RGS20 RHEB RHOA RHOB RHOG RIC8A RIDA RIN1 RIOX2 RMDN3 RND3 RNF13 RNF20 RNPS1 RO60 ROBO1 ROCK1 ROCK2 RP2 RPA1 RPAP3 RPF2 RPL14 RPN1 RPN2 RRAD RRAGA RRAGC RRAS RRAS2 RRBP1 RRM1 RRP1 RRP15 RRP1B RRS1 RSU1 RTCA RTCB RTF1 RTF2 RTN1 RTN3 RTN4 RUFY1 RXRA S100A6 SACM1L SAE1 SAFB SAMM50 SAP18 SAR1A SAR1B SARDH SARNP SART3 SBDS SBSN SCFD1 SCLY SCN2A SCO1 SCP2 SCPEP1 SCRIB SCRN1 SCRN2 SCRN3 SCYL1 SCYL2 SDC1 SDC2 SDC4 SDF2 SDHB SDSL SEC13 SEC63 SELENOI SELENOT SERPINA1 SERPINB2 SERPINE1 SERPINF1 SERPINF2 SET SF3A1 SF3A2 SF3A3 SF3B1 SF3B2 SF3B3 SF3B4 SF3B5 SF3B6 SFPQ SFXN1 SFXN3 SGCD SGPL1 SGTA SHPK SIL1 SIN3A SKIC2 SKIC3 SKIC8 SKP1 SLC14A1 SLC1A4 SLC25A6 SLC30A1 SLC31A1 SLC31A2 SLC33A1 SLC44A1 SLC44A2 SLC49A4 SLK SMAD3 SMC1A SMC2 SMC3 SMC4 SMG9 SMNDC1 SMOC1 SMPD1 SMTN SMU1 SND1 SNRPA SNRPD1 SNRPD2 SNRPD3 SNTB1 SNTB2 SNX1 SNX12 SNX15 SNX17 SNX2 SNX27 SNX3 SNX4 SNX5 SNX6 SNX9 SOAT1 SORBS3 SPAG1 SPAG5 SPAG9 SPART SPCS1 SPCS2 SPCS3 SPECC1L SPHK1 SPNS1 SPON2 SPTBN1 SRC SREK1 SRGN SRP14 SRP54 SRP68 SRP72 SRPRA SRPRB SRPX SRR SRRM1 SRRM2 SRRT SRSF1 SRSF2 SRSF3 SRSF5 SRSF6 SRSF7 SRSF9 SSBP1 SSRP1 SSU72 STAM2 STAT1 STAT3 STAT6 STAU1 STC2 STIM1 STING1 STIP1 STK10 STK24 STK39 STK4 STMN1 STOM STON2 STRAP STRN STRN3 STT3A STT3B STUB1 STX10 STX12 STX16 STX2 STX3 STX4 STX5 STX6 STX7 STX8 SUGP2 SUGT1 SULT1E1 SULT2A1 SUMF1 SUMF2 SUPT5H SUPT6H SURF4 SVIP SYAP1 SYK SYMPK SYNC SYPL1 SYT1 SYT2 TAB1 TACC1 TACC3 TAF15 TAOK1 TAOK3 TAPBP TBCA TBCB TBCD TBCE TBL2 TCEA1 TECR TELO2 TENM3 TERF2 TES TEX10 TF TFAM TFG TFPI TFPI2 TFRC TGM2 TGM3 THBS2 THBS4 THOC2 THOC3 THOC6 THOP1 THRB THYN1 TIA1 TIAL1 TIGAR TIMM13 TIMM23 TIMM44 TIMM50 TIMM9 TIMP1 TIMP2 TIMP3 TIPRL TJP2 TKT TLE1 TLN1 TMA16 TMBIM1 TMCO1 TMED1 TMED2 TMED4 TMED5 TMED9 TMEM9 TMOD3 TMX1 TMX2 TMX3 TMX4 TNPO1 TNPO2 TNPO3 TOM1 TOMM22 TOMM34 TOMM40 TOP1 TOP2A TOR1A TOR1B TP53RK TPBG TPD52 TPD52L2 TPM1 TPM2 TPM3 TPM4 TPP1 TPP2 TPR TPT1 TRADD TRAP1 TRAPPC14 TRIM28 TRIOBP TRIP10 TRIP12 TRIP6 TRMT5 TRMT61A TRNT1 TRPV2 TSFM TSKU TSNAX TSR1 TTC1 TTC33 TTC38 TTC4 TTC7B TTC9C TTI1 TTYH3 TUFM TWF1 TWF2 TXLNA TXNIP TXNL1 TXNRD1 TYRP1 U2AF1 U2AF2 U2SURP UACA UAP1 UBA1 UBA3 UBA5 UBA6 UBE2C UBE2H UBE2I UBE2K UBE2M UBE2N UBE2O UBE2S UBE2T UBE2Z UBE3A UBE3C UBE4A UBE4B UBFD1 UBR4 UBR5 UBTD1 UBTF UBXN1 UBXN4 UBXN6 UCHL1 UCHL3 UCHL5 UCK2 UFC1 UFD1 UFL1 UGDH UHRF1 UMPS UPF1 UQCRB UQCRC1 UQCRC2 USO1 USP9X UXS1 VAC14 VAMP3 VAMP5 VAMP7 VAPA VAPB VASN VASP VAT1 VAT1L VBP1 VCAN VDAC1 VDAC2 VDAC3 VGF VLDLR VPS11 VPS16 VPS25 VPS28 VPS29 VPS35 VPS4A VPS4B VPS53 VRK1 VSX2 VTA1 VWA1 WASF1 WASF2 WASL WBP11 WBP2 WDR1 WDR11 WDR12 WDR77 WDR82 WFS1 WLS WNK1 WNT5A WWP2 XPO1 XPO5 XPO7 XPOT XPR1 XRCC1 XRCC5 XRCC6 XRN2 XYLB YIPF5 YIPF6 YKT6 YLPM1 YRDC ZC3H4 ZFPL1 ZFR ZMPSTE24 ZPR1 ZW10 ZYX ZZEF1
Column: JEV-5-32570-s005.xlsx-all_human_data_iBAQ_020415_xls-Unnamed_1
Caption: High-resolution proteomic and lipidomic analysis of exosomes and microvesicles from different cell sources  Click here for additional data file

Paper: PMC5116062
